Source: Rummagene, which extracts columns of genes from supplementary tables. Genes are given as human symbols even where the study used another organism, and not in the table's order.

Genes (19): HEY2, RYR2, DDB2, TBX18, TP53, NKX2-5, CDKN1A, TNNT2, NRG1, ISL1, FOXA2, TTR, SIX1, BMP4, KCNH7, ZIC2, IRX4, BAX, FHL2
Column: mmc2.xlsx-qPCR_primers-Gene

Genes (67): ZNF148, ATP6V0E1, TP53, POLR2L, STC2, MSX2, TBX5, HAND2, LCORL, NFIB, FDFT1, CPEB4, SIX5, ITGA1, BCL6B, EML2, TMEM80, ARMCX2, RERE, SMAD3, ZNF644, SOX15, PRC1, TSHZ1, NR3C1, NKX2-5, ASGR2, TBX3, FHIP1B, ZNF770, SLC13A5, DMPK, HDAC1, RB1, FGF18, NR2F2, ZNF292, SMARCC2, HAND1, BEX3, KLF6, CD151, BCL11A, MEF2C, GATA6, HSD17B7, TCF7L2, MESP1, BCL6, CTSB, ZBTB20, CTBP1, CD68, HMGA2, CD81, ATF6, TCF12, DEAF1, AFF4, KDM5B, ADGRV1, RARB, CLDN7, REST, KLF13, ZNF12, GATAD2B
Column: mmc5.xlsx-WTC11-lenti-TFPerturbPilot-gene_names

Genes (49): PRDM16, ALDH2, CD151, B2M, NKX2-6, CTNND2, ZEB1, TNNT2, CD81, GATA3, SMAD3, SMAD4, IRX4, ADAMTS7, CDPF1, PHLDA3, TBX20, TBX5, HAND2, MEF2A, MEIS1, FOXH1, SLC8A1, MYBPC3, TNNI1, PPARA, MSX2, NAXE, PPP1R13L, BEX3, ADAM28, COX6A1, CSRP3, RBM20, POPDC1, RARB, FHL3, NKX2-5, MEF2D, IGF2BP3, PPP1R14B, FGF18, MEF2C, VEGFA, PPP1R16A, PTMA, PRDX6, ALPK2, ZNF292
Column: mmc5.xlsx-WTC11-lenti-CMPilot-gene_names

Genes (57): SLC9A1, POPDC1, PRDM16, NR5A2, ZEB1, PHLDA3, RXRA, TBX5, RARB, MEF2D, ZFAND6, HAPLN2, NAXE, TBX20, IRX4, MEIS1, GATA4, VEGFA, FOXH1, KIFC2, TNNI1, MEF2A, ALPK2, SMAD6, FHL3, ZNF292, PPARA, PPP1R14B, MEF2C, SOX17, HAND2, ADAM28, NKX2-6, PPP1R16A, ADAMTS7, B2M, PPP1R13L, CDPF1, PRDX6, NFATC1, RBM20, OST4, COX6A1, MYBPC3, IGF2BP3, CTNND2, TNNT2, SMAD3, NKX2-5, ALDH2, CD81, SLC8A1, FGF18, CSRP3, CD151, BEX3, WDTC1
Column: mmc5.xlsx-WTC11-PB9-CMPilot-gene_names

Genes (43): MEF2A, MYBPC3, TNNI1, NKX2-5, FGF18, PPP1R16A, B2M, SNAI2, TNNT2, CTNND2, HAND2, IRX4, PDCD4, VEGFA, SLC8A1, CD81, CD151, ATP6V0E1, MEF2C, CSRP3, SMAD3, PRDX6, TBX5, ZEB1, PPP1R13L, CDPF1, PPARA, POPDC1, OST4, ALDH2, PHLDA3, FHL3, ZNF292, PREP, STC2, COX6A1, RARB, RBM20, ALPK2, BEX3, MALT1, IRX2, NAXE
Column: mmc5.xlsx-WTC11-recomb-CMPilot-gene_names

Genes (60): SLC9A1, SMAD4, NEURL1B, FOXH1, NFATC1, TNNT2, CTHRC1, POPDC1, PRDM16, SOX17, SNAI2, HSF1, PHLDA3, GATA3, CD151, PRDX6, IRX4, GRHL2, MEIS1, MEF2A, CD81, MEF2C, NAXE, ALDH2, RBM20, BEX3, IGF2BP3, COX6A1, TBX20, VEGFA, ZNF292, ALPK2, RARB, CDPF1, ADAMTS7, PPP1R14B, CSRP3, OST4, HAPLN2, B3GNT8, HAND2, ZFTRAF1, MAFB, B2M, TNNI1, CTNND2, FHL3, SMAD3, NKX2-5, TGFB1, MYBPC3, NKX2-6, MRPL36, FGF18, ZEB1, GATA4, PPP1R16A, PPP1R13L, SLC8A1, TBX5
Column: mmc5.xlsx-H9-PB9-CMPilot-gene_names

Genes (45): MEIS1, CSRP3, GATA4, TNNT2, POPDC1, B2M, CTNND2, PPP1R16A, ALPK2, SMAD3, COX6A1, RBM20, HAND2, RARB, NKX2-6, FHL3, CSRP1, NKX2-5, OST4, CDPF1, MYBPC3, MEF2A, PPARA, MEF2C, IRX4, ALDH2, NAXE, PHLDA3, SLC8A1, BEX3, IGF2BP3, TBX20, CD151, CD81, SMAD4, PPP1R13L, TNNI1, VEGFA, PRDX6, ZEB1, FGF18, ZFAND6, PPP1R14B, ZNF292, SNAI2
Column: mmc5.xlsx-H9_inducible_-lenti-CMPilot-gene_names

Genes (71): TBX5, ZNF292, ZNF12, NR2F1, BCL6, REST, GATA6, ETS1, CD151, CD55, ZNF644, HMGA2, SOX6, GATA4, MEIS2, MEF2C, HNF1A, RERE, BCL11A, FOXP2, KDM5B, CD81, CHD7, ATF6, ZNF423, CBX2, MXI1, TCF7L2, NEUROD1, KLF13, SMARCC2, TCF12, THRB, HHEX, OR6A2, NR3C1, OR2AG2, NFIB, HDAC1, MITF, ISL1, MESP1, BEX3, PAX8, HAND2, ZBTB20, OR2A25, ZNF148, ERF, ZNF770, OR56A3, FOXA1, RARB, SMAD3, RB1, SIX5, AFF4, CTBP1, TP53, KLF6, HNF4A, HAND1, LCORL, TBX3, TSHZ1, SMAD4, NKX2-5, NR2F2, GATAD2B, FOXP1, DEAF1
Column: mmc6.xlsx-WTC11-lenti-TFPerturbPilot-annotation

Genes (2248): HRC, RPS27, NETO1, S100A4, MEIS2, SOHLH2, TIMP2, ST3GAL4, ST6GAL1, KIN, ST7, ABRACL, CKMT2, RPL17, ROBO2, PLK5, RANBP1, GLIS3, RTN1, HDAC2, SLC27A6, PLXNA2, VKORC1, MDGA2, SMS, ADK, IRX5, RHOQ, MMP2, EED, SMOC1, PRDX6, ADAMTS7, PSMD5, PECR, SPATS2L, POLR2G, GOT1, RBMS3, CPTP, TTC28, EIF3I, DDX19A, MBNL2, LRRN3, WDR83, CTSD, TTC6, RAD51B, NCCRP1, TCF4, MFAP2, TMTC1, ATP6AP2, ACOXL, PPP1R16A, AIF1L, FAM13A, TECRL, PTOV1, PDE3A, PHAX, MAGED2, MARCHF11, SETD2, SNCA, INPP4B, PELI2, PJA2, KDM7A, GADL1, SEMA3A, NKX2-5, GYPB, MAP2K1, SIPA1L1, CFAP68, IVNS1ABP, BHLHE40, CCNB2, PPP1R14A, LMO7, ZDHHC7, GJC1, ABHD6, GPD1, NECAB3, RBP1, BICD1, ANKRD11, ATP1A2, EFHD2, ABCD3, CHST15, H3C2, AIP, KIF13A, IGF2, FUT5, NPY, SLC16A1, CLTC, RNF125, NPPA, ARHGAP29, ZNF579, TYW3, MIIP, WFDC1, ARHGEF40, AP4E1, COLQ, PFDN2, RAB31, CAMLG, P4HB, DDAH2, SUPT16H, TGFBI, RGS4, NEK6, FGFRL1, CSRNP3, OVOL2, HERC3, MMACHC, TACC2, ATP8A2, BCHE, CARNS1, DUSP4, STOX2, CDYL2, MARCHF3, MPPED2, SNAI3, ITGB1, HOXB2, RPL37, COL1A2, FAM186B, ZFP36L2, CD24, SHISA6, CDCA3, KLF12, BLVRB, MAL, CTNNA2, ACTA2, TPM1, MSANTD2, ALDH2, NTPCR, LVRN, ABCC11, EEF1D, EMILIN2, BMPR1B, NNAT, SFRP5, ASXL3, ATRN, RPS13, CYSLTR2, RALGPS1, TNNI3K, SUPT3H, ZNF121, SLC3A2, YWHAH, BDP1, RAB11FIP1, CXADR, TNNT2, MRPS35, COL5A2, MYO6, OSTC, TPP2, TBC1D22B, SPOCK1, PHF21A, FIBIN, CADPS2, GNPTAB, WSB2, EFS, MAP4K4, ARG2, PIK3R1, ANXA5, DISP1, APH1A, CRHBP, RPL13, SLC20A2, MYOM1, RARRES2, MYADM, TMEM87A, MPPE1, SLC6A8, GPC3, BEX3, TRH, TMBIM6, AP1G2, ADAMTSL1, DAP, DDX25, GMPR, CALD1, REXO2, JUN, TAGLN, USP25, NUP98, HNRNPR, GNPDA1, BMPR2, UNC5C, CD80, RPS7, THADA, CDC25C, LYPD1, HSPB1, LPP, HAND2, FRMPD2, PPARA, OPCML, PRDM16, ALDH4A1, PLCE1, ACSF2, LTB4R, SNX24, C3orf52, DCBLD2, SH3D19, C1orf21, DPYSL4, TNS1, RHOU, LCMT1, NPR3, SREBF2, TUBB2B, RBM3, SIGIRR, PITPNC1, CPE, NDUFS7, TRIM58, DOK5, GRM8, TENM2, ANXA1, ITGA8, PHTF2, GPC6, KLF16, MMP15, PDE4DIP, HOXB4, HSP90B1, ADAR, TRIM23, TMEM54, CATIP, RPS27A, NRG2, TMEM176A, RPL21, FMOD, TMTC4, UBE2G1, DNAJB1, TRAF3IP3, KIF5C, RPL12, CENPM, HMBOX1, PLAU, PCDH7, DERL3, BCCIP, ZNF385D, HPN, ZNF652, CALB2, MMP23B, SH3PXD2A, DNAJC4, MYCN, PRDX4, HES1, HHATL, S1PR1, TUBB, FLRT2, PBX3, EFNA1, SVEP1, SPECC1, AQP1, ZC3H15, ADGRV1, KAZN, ARHGEF9, STEAP1B, MGAT4C, CPNE5, SDK1, TSPO, DPP7, CRIM1, ATP1B3, EZR, CD200, FMN1, MCC, ADCK2, NHERF1, PPP1R11, POLR1D, NKX2-6, RHOB, PAPPA, CYP26A1, LRP1B, PKIB, PABPC4, TRRAP, RHOC, HIPK1, PCDH18, COG6, ANAPC7, DUSP3, RPL27, STAC, MRC2, DNAJC16, BMP4, MAP1B, SMAD4, MEIS1, DUSP19, TAGLN2, PSMB10, CKB, SMG6, IKZF5, COQ2, ARHGAP24, MPDZ, IQGAP2, ANKRD50, KANK1, RPL22, PARP2, KLHL14, EGR1, SNAP23, MGST1, MYBL2, NCAM1, NBDY, HNRNPAB, MYO1B, SLC25A42, GADD45G, ABCB5, PLCB1, PP2D1, GAB1, TMEM134, DACH1, IRX4, SMCO4, LAMA2, DUSP9, TSHZ2, KLHL24, TPD52L2, HMGN3, ZC2HC1A, PDE9A, PPID, RPL18, GFPT2, CTNND2, ST3GAL1, ERN1, XRCC4, FXYD6, MMS22L, TMPO, THSD1, MYL3, WNK1, FBXO32, PTPRG, VCAN, STX4, CLU, MAML3, HLA-C, APOE, SCUBE2, COL6A2, NRXN3, GJA3, TGFA, SAMD11, UBE2E2, FHL2, HIF3A, PRP4K, LRCH2, R3HDM2, FYN, ARL9, SPRED1, CHD1, SRGAP2B, NAV3, RAB11FIP3, FOXJ3, ZNF658, SMURF2, CFAP95, ERBIN, LYL1, TSPAN5, BIK, GPRIN3, LEFTY2, COL4A2, LMO3, PPP1R14B, RPL27A, HNRNPA1, RSPO3, CLMN, HRAS, ASPG, LRRC28, TMBIM4, PHACTR1, NUDT9, PDLIM3, SORL1, CDC42EP3, RFTN2, SFMBT2, GSDMD, ENO3, WT1, GOLIM4, SRI, NAA38, EEF1B2, AK8, AKR1B1, SNAI2, HSPB8, DACT1, ANKRD53, MAGI2, FAM3A, BEX4, FZD9, MAMLD1, CSNK2A3, KCNJ3, ANK2, CD47, GTF2E2, FOXRED2, CHST9, SLC25A11, ASIC4, PPFIBP1, ZNF587B, PCDHB16, MYH9, DYNC1LI1, FLRT3, LMBRD2, IFITM1, C19orf53, QPRT, NUDT14, BMP2K, TRIM63, BAZ1A, MARVELD2, PTPN12, SLC2A3, GAPDH, CAP2, PDPN, STMN3, TIMP1, KCNH7, PTRHD1, TCF21, COL18A1, ZNF346, ERC2, TSPAN4, RERG, PAWR, AKR1A1, NKIRAS2, TP53RK, MYL9, CDC5L, CACNA2D1, TMEM200B, CD9, CACHD1, REV3L, ADGRG6, PTK2B, ASPNAT, TMEM254, MCM2, SGIP1, CDH4, NTN4, VASH2, MYOZ1, C3orf62, FGFR1, SCN8A, RNF214, IQSEC1, RPL36A, PALM, NCKAP5, NID2, SLC14A1, KSR1, FLNB, EVA1B, PCDH11X, NRG1, RPL31, B4GALT2, EMP3, PGM5, PTGDS, RAC1, B2M, LEF1, DTNA, PARP1, TNNC1, VCL, DUSP8, NOL7, PSMB5, ERBB3, GPC5, FRMD6, ABRA, SV2C, GALNT18, MPG, ZNF12, POLR3F, LGR4, FRMPD4, ITGAV, FSIP2, NBPF20, HHEX, HIF1A, SPATC1L, AKAP12, RPS12, KCTD12, CEP104, CDPF1, RPS3A, THBS1, DDIT4, WDR49, LIFR, ZNF503, C12orf57, BTRC, NPR1, MMP11, S100A10, PMPCA, NHSL1, PTPRJ, RANGAP1, SYDE2, MAST4, PTCHD1, TMSB10, SH3BGRL3, KEL, RPS2, ESRRB, CACTIN, ZRANB3, NDST3, PDLIM1, ITSN1, GATA3, MAN2A1, EFL1, TUBB6, RAF1, TMEM184A, CYSRT1, CTXN2, GINM1, ACVR2A, EXTL3, LSAMP, PTPRM, CNP, ATIC, VCAM1, BICC1, ARHGAP31, RAB13, XIRP1, SPATA17, FLNA, POP5, CDC14B, AMHR2, GPSM2, PSMA7, TGFBR3, HS3ST3A1, PHLDA1, PUS3, ELOB, XPR1, HSD17B12, SCT, ARPC5L, WNT5A, CD63, PDIA4, TUBA1A, KXD1, DUSP5, LHX2, RPS6KA5, CD151, TAC3, GPM6A, HECA, COBLL1, SH3BGR, RPS9, SOX6, HMGN1, KIAA0319, LAMC1, TXN, CYFIP2, PRKCH, SCTR, RPL19, CNN1, MACROD2, EIF4G3, ATP2A2, CLIP2, IGDCC3, GALNT12, SERTM1, IFITM2, SSR4, SEC61B, CNOT4, RPLP0, TSHR, MTERF1, TGM2, CLTA, RAP1B, GATA5, ARK2N, SCRN1, TSEN34, PSME1, MEF2D, CBLB, SLC9C1, SQLE, MIMS1, SNX17, HDIP1, RASD1, ATP6V0B, ID4, GPAT3, DDX3X, APOBEC4, SCAND1, UQCC6, MAPKAP1, COL9A2, GPR19, L3MBTL4, PLN, RANBP9, NIPSNAP3A, ANO8, CUL4A, ARHGAP6, ARID3B, FBXL22, KCNMA1, TAX1BP3, RORA, AKAP19, CLDN6, NMRK2, PPDPF, DMKN, RSL1D1, TBX20, TMX4, KIAA1614, SMIM20, AASS, TSC22D1, CEP70, PTEN, NDFIP1, HMGA1, SEPSECS, LRBA, NTRK3, SUSD2, SP5, TCF24, SLC16A10, FAM43B, RPL29, GABARAP, EPHB2, SSB, RNASE1, MANBA, SPINK13, ATF2, RPS23, FAM168B, SPAG7, OST4, APH1B, SH3KBP1, SYT10, CHRNG, DMD, PLAC1, F12, RPL10, ITGA9, PRDX1, SVIL, EIF4A1, TESC, ABHD16A, GDF6, LIX1, FXYD5, PPP1R13L, HAX1, ADAMTS16, FKTN, BMP7, TNNI3, COL4A1, PDLIM4, GLRX, TLCD2, COL6A1, CAP1, LPGAT1, KIF9, APOC1, SLC22A17, CLIP3, HEY1, COL25A1, GPHN, NICOL1, PNRC1, FAAH2, POPDC1, ENG, TENM3, RPS15A, MARCKSL1, IFT122, CITED4, PFKP, ISOC1, RPL30, TMEM31, COPZ1, CLPP, NUP210L, NECTIN2, CSNK2B, TMSB4X, SPINT2, EIF5, ABHD18, ACTL6A, PLAT, IDH3A, ANXA6, NR2F2, DISC1, MBOAT2, HNRNPDL, PAX3, ALDH5A1, CIITA, SPINT1, GRID2, RCN1, ASAH1, FHL3, CALM1, ARID1A, ACSL1, FERMT2, FXYD1, S100A6, COPS2, CRTC3, RAB25, RAPGEF2, FGF18, ZFP57, KCNN2, NXPH1, FEZ1, CACNA1A, RPL32, PRKD1, MAD2L2, MRPL36, TMED7, RAC3, USP18, EXOSC9, CSRP2, LNPEP, VEGFA, ARIH2, BAMBI, TUBB2A, SMO, MICAL2, GRIK2, CCDC183, SHD, GEM, SNCAIP, NPM1, PPP1R12B, RPS25, ACTN1, CHCHD1, MGAT4A, ADAM28, FUS, MAPK14, BSPRY, MYL7, CENPI, SEMA3C, NME2, C8orf88, PIGS, NAALAD2, SH3RF2, IRF6, HDAC9, RFTN1, QSOX1, CNTFR, GPR156, ATP6V0A2, SPON1, L1CAM, HHAT, RPL15, GPR158, SHE, MID1, SYNE1, GAREM1, RPS17, LINGO1, UBE2D3, CLIC1, USP7, AFF2, PTPN18, CEBPA, COXFA4, SKOR1, RPL14, KHDRBS2, ABCC5, TNNT1, PPP1R3C, FAM120C, BAIAP2L1, SEMA5A, SORCS1, NEXN, PHF19, RTF1, ARAP2, CACNA1B, LITAF, IRS1, HMGB3, S100A13, APCDD1L, GADD45B, TIMP3, SPTAN1, SYNE4, H3-3B, MLLT11, EMP2, PDZRN4, ENC1, DZIP1, SIPA1L2, NFIA, PPA1, ANXA2, RPL18A, SLC24A3, PRICKLE1, CGGBP1, LPCAT3, RBMS1, SERPINE3, HAUS1, TRAF5, CASP8AP2, GULP1, CACNA1C, MYH6, WBP11, PCDHGA1, MLIP, MDP1, USP37, IGFBP7, GALK1, MYLIP, ATP1A1, FTL, MPZ, COLEC12, CAMK2D, PARM1, GNA14, CCNB1IP1, BASP1, KMT2A, ECHDC3, RPS8, TSTD1, COL23A1, RPS18, DDIAS, SERINC5, SLC37A1, TMEM185A, COL2A1, CSRP3, CALU, S100A11, CHD9, ADAM11, ZFP90, SMPX, HEYL, ZEB2, RANBP10, TCEAL7, DUSP6, LAMA1, SSBP3, SULF1, CYC1, DDX39B, ADGRL2, REC8, FHL1, NKAIN3, ENOX1, BCAT1, ZCCHC9, SMAD9, GRIA3, STXBP6, CEP15, HEY2, RPP25L, FOS, AFF1, LMOD1, STMN2, EPB41L3, IRGQ, SOX5, DPP10, IPO5, SLC5A7, RCC1, NCALD, CRIP1, PRH1, FAM171A1, RPL28, CCDC3, MMP16, SLC25A20, KCNT2, EIF5A, VSTM2L, C7, DNAJC1, AQP3, RPS6, STOML2, ZNF143, TMEM116, RBM23, SERPINH1, IRX1, COL5A1, KRTCAP3, EPHB6, NPC2, MON1B, SERPINB6, ID2, COMTD1, MAP1LC3A, TSPAN6, TMEM163, TMEM98, ELF4, CDH13, STIM2, INSIG1, NAV1, LRIG2, SNAI1, KCNQ2, ERBB2, TMEM177, TBC1D24, MFSD11, VAT1, RSPH3, CCDC80, TIAM1, APOLD1, RAP1GDS1, COX14, ZNF467, KCNC1, SIRAL1, MAP10, TNFRSF19, CDKN2B, TRHDE, ARL15, RPL24, ADAMTS19, PANK1, ADPRHL1, FREM1, ADAMTS12, VIM, LAMB1, MARCKS, KLF2, LZTS1, RASGRP2, LRRC41, CPNE4, CEBPD, MAN1A1, SRSF11, CLSTN2, ALPK2, PRSS23, NR2C2, MFGE8, WNT2, RGS6, PLAC9, ZNF846, RCAN1, SORD, FDFT1, RRP12, MRPS26, ADD3, CAMKMT, NACC1, TRPS1, DPYSL3, TIMM10, APP, ETV2, PIP5KL1, NDUFV3, KDR, MOXD1, LRRC49, RXRG, CKAP5, LENG8, JSRP1, NREP, MAP3K20, RACK1, FTH1, SRD5A3, TMEM91, UNC50, NR3C1, NOSIP, ZNF772, SOD3, TMEM97, SLC38A1, NSDHL, HSPB3, PLOD2, CD82, KIF18B, GANC, PCDH12, VAMP8, SLC47A1, CRYAB, HMOX1, CNTNAP2, ARHGAP22, MATN2, PLPP3, UBE2L6, TPBG, RCAN2, ARHGDIG, EMD, SOD2, CADM2, PPARGC1A, FITM1, RPUSD3, EDNRA, PRR3, JAG1, COMMD1, SYNCRIP, ENOX2, MTG1, TRIM68, STAR, SH3RF1, GLS, BMP2, PAPSS1, JUP, ATG4C, FBXO3, FOXH1, GATM, TSPAN3, NDUFS6, STX1A, NELL1, RPL7, NUDT4, CKM, IFITM3, PTPN5, CCNH, CIMAP1B, NUMA1, SPA17, METTL9, CHLSN, HPRT1, SOCS3, CDCA7L, AHCY, LRRTM4, STMN1, VTN, F13A1, TFPI, KIF26B, CNNM1, MAPK4, POLQ, GRID1, FAT3, PLTP, MAP2, TGFB3, DDX4, PTN, ADAM8, MAVS, PREP, PLOD1, TRAPPC5, RPL34, TRMT112, RPS6KA3, LIMCH1, SYNM, ADAMTS9, PLXNA4, CCDC138, HPSE2, RAP2A, HSPB7, NFIB, HOMER1, CCP110, GAP43, GADD45A, RPL37A, DOK4, KLF6, HPS1, CREB5, NEBL, DKK3, MXRA8, MYO1D, FLNC, TMEM33, NXPE1, RHEB, STRAP, UBE2D1, HOXB3, PCDH11Y, PXDN, NDUFB5, EIF3F, NAP1L1, EGFL7, HINFP, RAB37, B4GALNT3, GPRC5C, PCYT2, ZNF704, TRDN, RPL36, KLF11, SNAP91, CCT6A, LHFPL2, TEK, TCF12, SMG5, ROMO1, GABRB1, EPHA7, POF1B, HAS2, DEGS1, TSPAN7, GYG1, ATP6V0C, CORIN, CSPP1, BTG3, SLC38A2, ZDHHC17, MYH7, TXNDC17, IPO13, MDFIC, XXYLT1, PTGIS, GNAI1, EEF1A1, HMGA2, STC2, KIAA1217, PRR13, ATXN10, EDIL3, AGAP1, ARPC2, ANK3, TAB2, UNC5B, TMEM35B, MYO1E, SLC25A4, BRI3, SET, CUL9, SLIT2, LIX1L, DLK1, GRAMD4, SERPINF1, TSPAN14, ETFA, MLLT3, TGIF2, IGFBP3, SMC4, PRR16, SORBS1, ERBB4, CD99, MICAL3, ARHGEF39, ARL6IP1, ADAMTSL3, TGFB1I1, BZW1, PAM, EDN1, HPS3, SCAF11, SLC16A12, HSPA8, MYH10, FRAS1, TPT1, GYS2, TAF3, TNFSF4, LRRC39, C1orf198, SLIT3, SLC39A13, SAC3D1, TRIM28, DOLPP1, HSPG2, IRX3, PPIL4, RPS29, TBCB, DESI2, ZNF43, C1orf50, TMEM47, NLGN1, FST, RBM24, SH3GL3, GNB4, RNF7, DKK1, TANC2, C14orf132, GPC1, PLK2, FBLIM1, RPL6, ZNF280D, RYR2, SLCO3A1, RELN, IFT57, TFPI2, LRP2, GRIK4, AKAP13, PTPN13, LDB3, AKAP6, CDH11, KLHL3, HTRA1, SSR2, IER3, CA8, JUND, ANKRD28, ITGA1, RPL4, GFOD2, RARB, ATOSB, CSMD1, SSBP4, BRINP1, KRT8, ALDOA, ODAM, SAMD4A, RASL11B, XPO4, UQCR10, SORCS3, ARHGAP42, RASAL2, PEMT, ATP1A3, ZMAT5, RRAD, HIP1, SHQ1, PTS, TP53I13, ZCCHC2, PKDCC, DGKH, MITF, MTCL2, MGAT5, LRAT, USP33, SBSPON, SLC20A1, ARHGEF26, MCF2, CRTAP, RHOG, PLEKHA6, CNN3, PRRC2B, DCLK2, PLPP5, VPS25, APOA1, NKX3-1, NEURL1B, COTL1, SC5D, ESRRG, PAFAH1B3, BTBD10, PTPRE, HS6ST1, TMEM132A, GSTO1, ANP32B, DOCK9, USP3, GFOD1, CYB5R3, GATA4, SLC7A2, BRD7, ACTG1, MYCBP2, TGFB2, ANKRD1, CMAS, PPP1R1A, EPHA6, ARHGDIB, PROCR, PRAG1, SUSD5, EIF4EBP1, HACD3, OCEL1, CHORDC1, AUP1, DUSP1, GLIPR2, VLDLR, IGSF23, PLGLB2, IL17RD, FAF1, CA5B, RPS5, RHBDD3, SH3GLB1, FIG4, ARHGEF3, RNF181, NRIP1, CHRM2, CRABP2, RABGAP1L, GXYLT1, COL4A6, CLEC11A, GTF2F2, CYB5A, EMC10, PTMA, DNAJB9, TBX5, ZNF286A, MTUS2, WNK2, ECHDC2, RNASEH1, UNC5D, COL11A2, HINT1, SMIM14, DENND1A, RAB3C, PCGF5, ENTREP1, CABYR, CST3, FHOD3, ZNF710, PODN, SOS1, TMEM208, KRT18, ZNF493, HAPLN1, KCNG1, MTCL3, TRAF3IP2, KIAA1328, ATRNL1, ADGRL3, HERC2, UBE4A, HDGF, DLGAP1, TCP1, TMTC2, CADPS, ECEL1, LIMS2, ACTN2, POU4F1, TAF10, HOXB5, UBE2H, MECOM, ANXA3, KCNQ5, MYL4, DDX5, LRRC1, MRPL51, HMGCLL1, RABGEF1, DSEL, CEP68, REM2, GREM2, LY6E, IGF2BP3, SMARCA4, COL9A3, STRN, TRIM61, GRIA4, DOK6, LRRFIP1, MTMR14, RGS9, IGFBP5, CCDC167, LDLRAD4, GYPC, RBM38, CPXM1, LGMN, VPS8, CDK1, COL8A1, IGSF1, GJA1, ANXA4, FAM217B, PNP, RPL39, IER3IP1, ABCA7, MYL12A, EFNB2, GRIA1, SMIM7, GBP4, CDH2, DBT, ATP13A3, CPEB3, MAPK9, WWOX, ARHGAP44, PDHA1, ATP2B4, H1-0, FBN1, FAM114A2, TLN1, ADGRB2, DDR2, TVP23A, RAD21, CADM1, CGNL1, CMYA5, WNT5B, SMAD3, BLMH, ACTC1, HAND1, NPHP4, ASS1, NR4A3, TSPAN13, PDCD4, SLC22A3, HTR2C, EEF1A2, SLC25A12, NUTF2, APBA1, MLXIP, KCND2, TCEAL9, HMGXB4, FBLN2, TSPAN18, SFRP2, RPL35A, TNS2, SCMH1, PLCXD3, RPS14, FBLN1, BOLA1, ANKDD1A, RBBP4, TAF1D, MYG1, RYBP, FEZ2, FOXP2, CRYZ, COL6A6, PGRMC1, SOX4, RBFOX2, MYOCD, CCS, ARL3, GRIP1, RAI14, ZNF385B, NSUN7, ATF3, RALYL, ZEB1, LMO2, SERPINB9, GRIN2A, SLC25A3, SHISA9, TPD52L1, TOP1, TCAP, TMEM176B, ANKRD18A, TANC1, SRGAP2C, FAM13C, GATA2, INPP1, CDH20, BNC2, PPIF, CCNI, CTNNA3, RGL1, SLC35B4, CDIN1, TMSB15A, C12orf75, RPL13A, COL1A1, HSPB2, CCDC85A, MAB21L2, TNNI1, PCCB, LRFN5, CACNB2, PRKG1, RNF152, PLCL1, CTSC, ZRANB1, NR2F1, TRABD2B, LAMTOR1, ANLN, CSRP1, GDF2, ITM2B, TMEM45A, PRDM5, SMARCB1, WASF1, PARD6B, OCA2, KCNQ3, KDM3A, HCN4, ACACA, EXT1, NCOA1, CD81, FOXC2, KCNIP4, CCDC34, MOGS, GMDS, MED21, AGPAT1, PJA1, MEF2C, MCTP2, ACKR3, CDC42EP5, FAM107B, MAGOH, NRG3, SMYD3, PACRGL, COL4A5, IGFBP2, SYNPO2, PMEL, R3HDM1, STAMBPL1, XPO5, MCF2L2, TRIM24, ID3, IFIT3, HCCS, SLC39A10, DAB1, FGF7, MEST, PRSS8, F11R, TBC1D1, SLBP, EPS8, EIF4G2, CDH3, SMARCE1, MB, KALRN, LEPROTL1, CD300E, ETS1, IL6ST, DPH1, POLE4, RPL23, AIFM1, RGS5, MSX2, ATP2B2, CDKN1B, FLT1, THYN1, MYH7B, RNGTT, VWDE, SS18L2, AHNAK2, ARPC3, RPL3, TSHZ3, SRPK2, HAMP, SLX4IP, KAT2A, JADE1, FHDC1, ZNF703, CACNA1G, CCDC50, TRIM35, PSIP1, EXOC6, EIF3M, LAMA4, MAPK10, NFKB1, ZIC5, SP140L, ACTL8, HTR1E, SNRPE, HEBP2, NRP1, MDH1, ASAP2, TMT1A, UQCRB, FGF13, ITM2A, NCKIPSD, LOXHD1, TNRC6B, GRAMD1B, PLCL2, FGFR2, APEX1, GAD1, PHLPP1, IER5, SAMD12, CCDC59, PELO, DDHD2, TNFRSF21, ZNF502, RPL11, DCPS, SLC9C2, GCHFR, NEU1, ID1, PHGDH, CRIP2, FADS1, MFAP4, CITED2, MEF2A, SPRY1, EIF3H, EHBP1, IL7, SMC3, KCNIP2, FOXP4, DDIT3, MAX, TRPM7, HSF2, MRPL37, TM7SF3, IGFBP6, PATJ, GJA4, AK1, ANO4, ROR2, MAP7, UBR4, RPL7A, ADI1, COPE, FBF1, RNF40, WTAP, TIA1, CELF1, CTSB, GCK, NUDT5, P3H2, ZDHHC2, MYL12B, SLC25A6, RNF2, ADSL, GNG11, FOXC1, PSMA4, H2BC9, H1-10, NRXN1, RGL3, PSMA2, HACE1, MYRF, TRPC3, NRP2, UTRN, MYLK3, ABCA1, LTBP1, COBL, PKIG, ACTB, CACNA1D, TRAPPC2L, SERPINI1, GPR39, KDELR2, RPS11, UCHL1, FGF10, NR4A2, MYOZ2, PTPRK, KLF3, IQGAP1, GRINA, ARL4C, ZNF611, RPL10A, FSHR, A2M, FPGT, UBA52, RPS3, SULT1A2, BMP5, MPST, TMED3, SERPING1, SYNE2, MTHFD1L, SLC39A7, PRKAR1A, DCAF6, CUX2, MYO18B, BMPER, DNAJC6, STK38L, MIXL1, ABTB2, ARID3A, FGF9, HELZ, ELP5, ACTA1, ATP6AP1, TRIM55, PLCB2, SDC3, SLC8A1, TRIT1, PHLDA3, EGFR, ATP11A, TSR1, NIPAL2, PTTG1, TSPAN2, MYBPC3, GTF3C3, RPL35, ADAM23, TBX3, KCTD20, FKBP5, KIF23, EFNA5, CXCR4, SOX9, VPS33B, ANKRD6, CRIPTO, UST, WLS, PPIP5K1, LHX6, EIF3E, LAPTM4A, RAB3B, LOXL4, CEACAM19, RAN, MED17, TIMM23, DNAJC15, SPATA13, TMEM200C, PHC1, RAB3IP, BTG1, CSNK1G3, BNIP3L, SMYD1, PPM1M, LGALS3, RPS4X, SLC30A8, DNAH14, COX6A2, GRIK1, RASL11A, PIEZO2, PDGFRA, PKN3, MAK16, LRRC4B, GPR37, AGMAT, RPS19, KIF20B, IQCH, BBX, NXPH2, NTRK2, MASP1, ADAMTS6, SLC27A3, XYLB, IFNAR1, MYOF, LRRC4C, CECR2, MALT1, EPCAM, MLF1, PDZD2, PTPRD, CAPN3, TBC1D5, FAM86B1, APLNR, PTPRS, SNRPB, ZNF572, ISL1, FABP5, ARID5B, SLC25A39, TNS3, SLC40A1, MAPK11, CDKL2, PYGM, NFE2, SLC22A23, USP28, ZNF292, MAN1C1, PDGFD, RMND5A, PPP1R14C, RNF149, SPHKAP, PROSER1, SORBS2, SPEG, PLEKHA7, SMOC2, WIPF3, DSC3, PLCB4, WFDC2, VAMP5, SLC30A10, RPA1, TOP2A, PEG10, DSP, FGFR1OP2, AP1S2, LHFPL1, SLC71A1, KDELR1, UBE2E1, ABLIM1, ASTN1, COX6A1, MGST3, CLMP, PAG1, MAML2, SLC35B3, FBN2, ALDOC, PKIA, GSTP1, CXCL14, ENKUR, FRMD4B, THSD4, NPPB, ALCAM, TRIL, GNAI2, CPEB4, PRKAG2, DUSP26, PDE1B, ZNF322, SLC1A3, TNFAIP8, SPARC, TAMM41, PDIA3, CEMIP, VEGFC, VSIG10L, LRRTM1, EXOC6B, TMEM88, PIGU, MED1, DAPK3, UBE2T, TMEM117, FREM2, CTDNEP1, HECTD2, NIPBL, NAXE, AGL, LRRC10, IER2, DGKD, SOX12, PCDH9, SP4, RERE, RPL5, LBH, RAB21, CWC15, PSD3, THSD7A, IK, RPSA, GAMT, TTYH1, RASIP1, SRSF9, LRRC4, PIGV, NTM, BLTP1, SOBP, HOXB7, RBM20, S100A16, SESTD1, ARFGAP2, TMBIM1, FN1, GNG5, NUP58, GCNT2, GLI3, SFRP1, C1orf105, RPS15, CDKN1C, TSPYL1, SEMA3D, RSL24D1, CD36, TMEM216, ZCCHC18, ELAPOR2, CPVL, LSM5, CNOT10, VWC2, SARAF, PLS3, PALM2AKAP2, ILDR2, CDC42EP1, EMCN, FZD7, EIF1, YIPF5, ATP1B1, RDH10, CLDN14, ECE1, SLU7, QKI, ADNP2, WASF3, NID1, PDCL, TBX18, ATP2B1, ODC1, NEO1, F10, TRIM2, PRRC1, TPM4, CHST1, AFF3, RHOA, RDH11, COL3A1, OTX2, NPLOC4, CLCN5, PALLD, PRKACB, NFATC4, NACA, TFAP4, BST2, DLG2, NYNRIN, FGD4, AGFG1, ETV5, GALNS, UBE2C, TBC1D13, BEX1, ANTXR1, ZNF501, ROR1
Column: mmc6.xlsx-WTC11-lenti-CMPilot-gene_names

Paper: PMC12744838 (part 1 of 2)
